Paper: PMC10899751
Source: Rummagene, which extracts columns of genes from supplementary tables. Genes are given as human symbols even where the study used another organism, and not in the table's order.

Column: gfad202.nxml-Table_3-Gene
Genes (6): ARSB, ETAA1, GRIN2B, MAPK6, NXPH1, RNF6
